Paper: PMC3564262 (part 4 of 4)
Gene lists read by software from the paper's tables and supplementary files (Rummagene). Names were converted to human gene symbols, whatever the organism studied; row order is not kept.

Column: msb201274-s2.xls-Fig_S10_changed_genes_RNAPII-Unnamed_7
Caption: Supplementary Table 1FOXO3 induced transcriptional changes
Genes (862): AADAT, AATF, ABCD3, ABCE1, ABCF2, ABL2, ACACA, ACAT2, ACLY, ACTB, ACTG1, ACTL6A, ACTR3, ADAM10, ADAM15, ADGRL1, ADIPOR2, ADK, ADNP, ADNP2, AEBP2, AGPAT1, AHCTF1, AKAP5, ALDH18A1, ALDH1B1, ANKRD13C, ANKRD13D, ANKRD17, ANKRD50, AP3M2, AP4E1, APTX, ARGLU1, ARIH1, ARIH2, ARL13B, ASCC3, ASGR1, ASIP, ASNSD1, ATAD2, ATAD5, ATF7IP, ATP13A3, ATP1B3, ATP2A2, ATP5F1B, ATP5MC3, ATP5PB, ATP6V0B, ATR, AZIN1, BAG1, BAZ1A, BAZ1B, BCCIP, BCLAF1, BEST4, BLMH, BLTP2, BRD7, BRI3BP, BSCL2, BTAF1, BTF3, BUD23, BYSL, BZW1, BZW2, C1QBP, CACHD1, CALHM2, CALML6, CALU, CAMKK2, CAMKMT, CAMSAP2, CAND1, CAND2, CAP1, CAPN7, CAPRIN1, CBX3, CCDC138, CCDC150, CCDC39, CCDC47, CCDC59, CCNB1IP1, CCNL1, CCNL2, CCP110, CCT2, CCT3, CCT4, CCT6A, CD164, CDC123, CDC25A, CDC26, CDC45, CDC50A, CDC73, CDIP1, CDK7, CDK8, CEACAM19, CEBPZ, CENPU, CEP192, CEP290, CEP43, CEP83, CFAP141, CHCHD3, CHD1, CHD4, CHKA, CHPT1, CHUK, CLINT1, CLPP, CMPK1, CMTM1, CNIH1, CNN3, CNOT1, CNOT9, COPS2, COPS3, COX5A, CPA6, CPD, CPNE1, CPSF6, CREBZF, CRLF3, CRTAP, CS, CSE1L, CSNK1E, CSNK1G1, CSRNP2, CSTF2, CTDNEP1, CTH, CTHRC1, CTPS1, DAP3, DBF4, DCAF1, DCLRE1C, DCST2, DDX19A, DDX21, DDX24, DDX27, DDX46, DECR2, DENND1B, DENND4A, DENND4C, DESI1, DGKE, DHX15, DHX36, DHX37, DIAPH1, DIMT1, DIPK1A, DIPK2A, DKC1, DLAT, DLG1, DNA2, DNAJA1, DNAJA3, DNAJB14, DNALI1, DNHD1, DNMT1, DONSON, DTL, EBNA1BP2, EED, EEF1B2, EEF1G, EFNA4, EGLN1, EIF1AD, EIF2B1, EIF2S3, EIF3A, EIF3B, EIF3D, EIF3E, EIF3H, EIF3K, EIF3L, EIF4A2, EIF4B, EIF4E, EIF4ENIF1, EIF4G2, EIF4G3, EIF4H, EIF5, EMSY, ENAH, ENGASE, ENOPH1, EPCAM, ERH, ERLIN1, ESF1, ETF1, ETNK1, EVA1A, EVI2A, EWSR1, EXO1, EXOG, EXOSC1, FAM111B, FAM149B1, FAM199X, FAM20B, FAM76B, FAM91A1, FANCL, FAR1, FARSB, FBXW7, FIP1L1, FKBP4, FKBP5, FKBP7, FLAD1, FLVCR1, FNDC8, FOXN2, FRMD5, FRRS1, FUBP1, FXR1, GAK, GAL3ST2, GAPVD1, GATC, GDI2, GEM, GEMIN5, GFM1, GFOD2, GLS, GLT8D2, GMCL1, GMNN, GMPS, GNL2, GNL3, GNPDA2, GPBP1, GPR63, GPR75, GRIN2B, GRWD1, GSPT1, GTF2E2, GTF2I, GTF3C4, GTPBP4, GUCY2C, GYG1, H2BC13, HADH, HAUS6, HDIP1, HEATR3, HELLS, HELZ, HIF1A, HIKESHI, HIRA, HMOX1, HNRNPA3, HNRNPC, HNRNPD, HNRNPDL, HNRNPH1, HNRNPH3, HNRNPK, HNRNPU, HPRT1, HSD17B4, HSF2, HSP90AB1, HSPA14, HSPA4, HSPD1, HSPH1, HYCC2, ICE2, IDH3A, IDI2, IL11RA, IL38, ILKAP, INO80E, INPP5F, INTS10, INTS8, IPO5, IPO7, IQCB1, IRF8, ISG20L2, ITGB1, ITGB1BP2, IVNS1ABP, JOSD1, JPH1, KANSL2, KAT2A, KBTBD6, KCNJ14, KDF1, KHDRBS1, KIAA1586, KIF1B, KIF2A, KITLG, KLB, KMT2C, KPNA3, KPNB1, KRABD2, KRR1, LAMB1, LAMB3, LAMP1, LARP4, LBR, LCE3A, LCTL, LDHA, LDHB, LIG4, LIN7B, LMBR1, LNPK, LRBA, LRPPRC, LRRC34, LRRFIP2, LSM12, LUC7L, LUC7L2, LUC7L3, LYG1, LYN, LYRM7, MAK, MAK16, MAN1A2, MAN2A1, MANEA, MAP3K4, MARK3, MAST2, MATR3, MCM10, MCM3, MCM3AP, MCM4, MCM6, MCM8, MCMBP, MCMDC2, MDN1, ME2, MED13, MED13L, METAP2, METTL2B, MFN1, MGARP, MGAT4A, MICA, MICOS10, MIER3, MIMS1, MMS22L, MOB3B, MPP3, MPV17L2, MPZL1, MPZL2, MRPL19, MRPL21, MRPL27, MRPL3, MRPL30, MRPL47, MSL2, MTHFD1, MTIF2, MTX3, MYCBP2, NAA15, NAA25, NAA30, NAALAD2, NABP1, NACA, NAE1, NAP1L1, NAP1L4, NBPF3, NCAPD3, NCAPG2, NCBP1, NCKIPSD, NDUFA10, NDUFAF4, NDUFAF5, NEDD1, NETO2, NFATC3, NFRKB, NGDN, NKTR, NMD3, NMU, NOC2L, NOL10, NOL6, NOL9, NONO, NOP2, NOP53, NOP56, NOP58, NPEPPS, NPM1, NPNT, NSUN2, NUDCD1, NUFIP1, NUFIP2, NUP153, NUP155, NUP205, NUP210, NUP214, NUP54, NUP58, NUP98, NUTM1, NVL, ODR4, OGG1, OLA1, OPA1, ORC1, OXCT1, OXSR1, PA2G4, PABPC1, PABPC4, PAFAH1B1, PAICS, PALS1, PAPOLA, PAXBP1, PAXIP1, PBRM1, PCBP2, PCGF2, PCGF6, PCNA, PCNX1, PCP4, PDCD11, PDCD2L, PDE5A, PDP1, PDS5B, PDZD8, PECR, PELP1, PEX3, PGAP1, PGK1, PHC3, PHF14, PHF20L1, PHF6, PHTF1, PIAS2, PIDD1, PINX1, PITPNB, PKDREJ, PLA2G12A, PLAA, PLEKHF2, PMPCB, PNN, PNPT1, POF1B, POGLUT2, POLE2, POLK, POLQ, POLR1A, POLR1B, POLR2H, POLR3G, POM121, POM121C, POMP, PPA1, PPAT, PPIH, PPM1G, PPME1, PPP2R2A, PPP3R1, PPRC1, PPTC7, PRKD3, PRKDC, PRMT3, PRP4K, PRPF38B, PRPF40A, PRRC2C, PRSS12, PRXL2C, PSMA1, PSMA4, PSMA7, PSMB2, PSMB9, PSMC6, PSMD1, PSMD11, PSMD12, PSMD14, PSME4, PSMG1, PSPC1, PTBP2, PTBP3, PTGES3, PTPRF, PUM3, PUS7, PUS7L, PWWP2A, QRSL1, R3HDM1, RAB3A, RABGGTB, RAD51, RANBP1, RANBP2, RAP1B, RAP1GDS1, RBBP4, RBBP8, RBM12, RBM25, RBM27, RBM4, RBM5, RBMX, RCHY1, RCL1, RCN2, RDH10, REPS1, RFC1, RFC2, RFC4, RFC5, RFWD3, RHOT1, RIF1, RIOK1, RLIG1, RNF138, RNF31, RNGTT, RNPS1, RPA1, RPAP3, RPE, RPF2, RPL14, RPL21, RPL22, RPL24, RPL30, RPL34, RPL35A, RPL39, RPL5, RPLP2, RPP30, RPRD1B, RPS12, RPS13, RPS23, RPS24, RPS3, RPS3A, RPS5, RPS6, RPS6KB1, RPS7, RPS9, RPSA, RRM1, RRP1, RRP15, RRP1B, RRP9, RSL1D1, RSRC2, RTRAF, RUNDC3A, SAFB, SAFB2, SAMHD1, SARNP, SASS6, SCLY, SCMH1, SCYL2, SDAD1, SDE2, SEC24A, SELENOS, SELENOT, SENP1, SENP3, SERBP1, SET, SETD2, SFPQ, SFR1, SFXN1, SH3GL2, SHOC2, SINHCAF, SKA3, SKIC3, SKP2, SLAMF6, SLBP, SLC12A2, SLC12A9, SLC18B1, SLC19A1, SLC1A3, SLC25A12, SLC25A19, SLC25A3, SLC25A40, SLC35D1, SLC39A9, SLC44A3, SLC45A2, SLC4A7, SLC71A1, SLC71A2, SLF1, SLF2, SLMAP, SMAD5, SMARCA4, SMC4, SMC5, SMC6, SMG1, SMIM29, SMS, SNAPC4, SNAPC5, SNRNP40, SNRPA1, SNRPF, SNU13, SNX2, SNX3, SP4, SPATS2, SPIN1, SREK1, SRF, SRPK1, SRR, SRRM1, SRRT, SRSF1, SRSF11, SS18L2, ST6GALNAC2, STIM2, STIP1, STRAP, STYX, SUB1, SUCLG1, SUGT1, SULT1C3, SULT1C4, SUMO2, SUPT5H, SUV39H2, SUZ12, SYDE2, SYNCRIP, SYNGR3, SYNJ1, SYTL2, TAF1D, TAF2, TAF6L, TARDBP, TASOR, TBCA, TBK1, TCERG1, TCOF1, TCP1, TEAD4, TENT2, TENT4B, TERF2, TFAP2E, TFCP2, TFDP1, THAP4, TIAL1, TIPIN, TMEM161B, TMEM200A, TMEM33, TMEM62, TMEM70, TMEM9B, TMX1, TNFAIP3, TNFRSF10A, TNPO1, TONSL, TOP3A, TOPBP1, TPP2, TPT1, TRA2B, TRAF2, TRAP1, TRIM24, TRIM28, TRIM33, TRIM59, TRMT1, TRPM7, TSC22D2, TSR1, TTC13, TTLL12, TTPA, TUBGCP4, TXNL4A, U2AF1, U2SURP, UBA2, UBAP2, UBE2A, UBE2D3, UBE2E3, UBE2G1, UBE2G2, UBE2T, UBE3C, UBE3D, UBR3, UBR4, UCHL3, UGCG, UHRF2, UIMC1, UQCRC2, URB1, URB2, USP1, USP14, USP15, USP32, USP36, USP37, USP38, UTP14A, UTP15, UTP18, UTP20, UTP4, VARS1, VCL, VCP, VDAC2, VDAC3, VIL1, VPS13A, VRK1, VWA5B2, VWDE, WAC, WAPL, WBP11, WDHD1, WDR26, WDR3, WDR33, WDR36, WDR4, WDR43, WDR76, WTAP, XPO4, XPO6, XRCC2, XRCC5, YBX1, YLPM1, YTHDF3, YWHAG, YY1AP1, ZBTB35, ZC3H15, ZFAND5, ZFR, ZHX3, ZMYM2, ZNF121, ZNF124, ZNF143, ZNF207, ZNF236, ZNF239, ZNF277, ZNF446, ZNF451, ZNF639, ZNHIT3, ZRANB2

Column: msb201274-s2.xls-Fig_S10_changed_genes_RNAPII-Unnamed_11
Caption: Supplementary Table 1FOXO3 induced transcriptional changes
Genes (204): ABCA4, ABHD3, ABLIM1, ACP3, ADIRF, AGTRAP, AIF1, ANKRD1, ANKRD37, ANXA2R, AOAH, APOBEC3C, ARHGAP27, ARHGEF3, ARSD, ASCL2, ATG14, ATP8A1, ATXN1, AVIL, B4GALNT3, BCL6, BEND7, BEST1, BMP4, BNIP3, BNIP5, BRWD1, BTNL3, C1QTNF8, C2CD4D, CARMIL3, CASP9, CAV1, CAV3, CBLN3, CCDC34, CCNG2, CCNO, CDC14A, CDCA7L, CDKN1A, CDKN2B, CFAP184, CFD, CHAD, CHKB, CHPF2, CITED2, CPA5, CRIPT, CTBS, CTDSP2, CYBRD1, CYP24A1, CYP39A1, CYSTM1, DIO1, DIO3, DLGAP1, DOCK8, DPYSL2, DSP, DUSP18, DUSP5, EGLN3, ERBB3, ERN1, ESR2, ETV5, FAM114A1, FBLN1, FBXO30, FBXO32, FOXD2, FOXN3, FOXP1, FXYD3, GDA, GDF15, GJB3, GJB5, GMPR, GSDMA, GTF3A, H1-10, H1-2, H1-3, H2AX, H2BC18, H3C7, HNMT, HOXD9, HSPA1B, HTATIP2, ICA1, IER5, IGF1R, INSR, IRS2, ITGB8, JUN, KCNMB3, KIAA0040, KLF6, KLHDC7A, KLK10, KLK11, KREMEN1, LFNG, LGI4, LGR4, LGR5, LIPH, LITAF, LRCH4, LRRC2, LSM4, MAB21L3, MAGI1, MAML3, MAT2B, MBLAC1, MBTPS1, MIPEP, MOSPD3, MRPL41, MRPL53, MTNR1A, MVB12B, MXRA7, NEBL, NEDD4L, NINJ2, NOD2, NPTX1, OPTN, OR4K13, PCMTD1, PEX19, PLPP3, PMAIP1, POFUT3, POP4, PPP1R14D, PRR15, PRR5L, PSORS1C1, RAB37, RAB40A, RAB43, RASAL1, RASGEF1B, RETREG1, RGMA, RHBDF2, RIOK3, S100P, SAT1, SCARA3, SDR16C5, SELENOP, SERPINB8, SESN3, SIGLEC9, SLC10A6, SLC1A1, SLC43A2, SLC52A2, SLC7A8, SMPDL3A, SNRNP35, SNRPB2, SORL1, SPARC, SPINT1, STAG3, SVBP, TACSTD2, TAS1R3, TCEAL4, TGIF1, TMEM59, TMPRSS6, TMSB10, TMT1B, TNFAIP8, TNFSF8, TNS4, TP73, TPRA1, TRIM54, TSHZ1, TTYH1, UBE2D1, VAMP8, YPEL5, ZBED8L, ZBTB39, ZCCHC3, ZFYVE19, ZMIZ1, ZNF2, ZNF416

Column: msb201274-s2.xls-Fig_S10_changed_genes_RNAPII-0_5_fold_cut-off
Caption: Supplementary Table 1FOXO3 induced transcriptional changes
Genes (231): A4GNT, AARS1, ABCA4, ABHD4, ACADVL, ACP3, ACRBP, AGA, AGR2, AIF1, AJUBA, ANXA2R, ARSD, ASB1, ASB4, ASCL2, ASPHD2, ATP8B2, ATXN1, AXIN2, BEST1, BET1, BMP4, C1QTNF8, C1orf226, C2CD4D, CARS1, CAV1, CCDC24, CCDC68, CCNG2, CCNO, CD55, CD59, CDC20B, CDK5RAP3, CDKN1B, CEBPG, CFAP144, CHAC1, CHKB, CLIC4, COXFA4L2, CRIPT, CXCL2, CXCL8, CYB5D2, CYP4V2, DCBLD1, DDIT3, DDIT4, DEPDC1, DIO1, DLGAP1, DNAJB9, DPCD, DPYSL2, EIF4EBP1, ELP5, ERN1, ETFBKMT, ETV4, ETV5, EVA1C, FBXO32, FPR3, FSTL1, FUT1, FXYD3, GABARAPL1, GADD45A, GDA, GDF15, GJB5, GOLPH3L, GOPC, GPRASP1, GPT2, GPX8, GRB10, GSDMA, GSG1, H1-2, H1-3, H2AZ1, H2BC18, HBP1, HERPUD1, HINT2, HOXB7, HOXB8, HRCT1, HSPA1L, HYI, ICA1, IFT25, IL18BP, IL20RA, INO80B, INPP5K, IRS1, IRS2, ITPRIPL1, JDP2, JMJD4, JMY, KIAA0040, KLF3, KLF6, KLK10, KLK11, KLRC3, KLRK1, KRTAP22-1, L3MBTL1, LARP7, LGR5, LIF, LIPH, LRATD2, LRCH4, LRRC23, LURAP1L, MBNL2, MCOLN1, MCOLN3, MED7, MED8, MMAB, MOSPD3, MR1, MRPL43, MRPL53, MTHFD2, MVB12B, MXD1, MYC, NAIF1, NLRX1, NT5E, OLR1, OPTN, OR2B2, OR4K13, PCBD2, PCK2, PERP, PGLS, PGPEP1, PHGDH, PLA2G6, POFUT1, PRM3, PRR15, PRSS22, PSAT1, PSORS1C1, PTGR1, PTPN14, PURG, PYCR1, PYROXD1, RAB27B, RAB8B, RABL2A, RBP5, RHBDD1, RUSF1, RWDD2A, RWDD3, S100P, SEC24D, SERPINB8, SESN2, SHC1, SIRT4, SLC16A5, SLC1A5, SLC33A1, SLC38A2, SLC43A1, SLC4A5, SLC6A9, SLC7A1, SLC7A11, SLC9D1, SMPDL3A, SOX9, SPSB3, SUPT4H1, TACSTD2, TAS2R16, TBC1D16, TBC1D17, TBC1D2, TCEAL4, TGIF1, THBS3, TLCD5, TM4SF1, TMEM17, TMEM234, TMEM267, TMEM39A, TMEM52B, TMOD2, TMPRSS3, TMSB10, TMT1B, TNFAIP8, TNFRSF12A, TNS4, TP53, TRAPPC6B, TRIB3, TSC22D1, TSPAN8, VEGFA, WARS1, WFDC3, XBP1, XPOT, ZBED8L, ZBTB22, ZBTB39, ZNF154, ZNF169, ZNF217, ZNF580, ZNF740, ZSCAN26

Column: msb201274-s2.xls-Fig_S10_changed_genes_RNAPII-Unnamed_13
Caption: Supplementary Table 1FOXO3 induced transcriptional changes
Genes (58): ABCA4, ACP3, AIF1, ANXA2R, ARSD, ASCL2, ATXN1, BEST1, BMP4, C1QTNF8, C2CD4D, CAV1, CCNG2, CCNO, CHKB, CRIPT, DIO1, DLGAP1, DPYSL2, ERN1, ETV5, FBXO32, FXYD3, GDA, GDF15, GJB5, GSDMA, H1-2, H1-3, H2BC18, ICA1, IRS2, KIAA0040, KLF6, KLK10, KLK11, LGR5, LIPH, LRCH4, MOSPD3, MRPL53, MVB12B, OPTN, OR4K13, PRR15, PSORS1C1, S100P, SERPINB8, SMPDL3A, TACSTD2, TCEAL4, TGIF1, TMSB10, TMT1B, TNFAIP8, TNS4, ZBED8L, ZBTB39

Column: msb201274-s2.xls-Fig_S10_changed_genes_RNAPII-Unnamed_15
Caption: Supplementary Table 1FOXO3 induced transcriptional changes
Genes (245): ABCE1, ACTR3, AHCTF1, AKAP11, ANKRD17, ANKRD50, ANXA3, AP3M2, AP3S1, APTX, ARHGAP5, ASCC3, ASPH, ATF7IP, ATP2A2, ATP5MC3, B3GALT2, BORA, BTAF1, BTF3, BZW1, CAMSAP2, CBX3, CCDC138, CCDC39, CCNB1IP1, CDH17, CEBPZ, CEP290, CEP83, CHD1, CHUK, CLOCK, COPS2, CPSF6, CREBZF, CSTF3, CYP4A11, DBF4, DCUN1D5, DDX10, DDX21, DENND1B, DENND4C, DHX15, DLG1, DTL, DUT, E2F8, EBAG9, ECPAS, ECT2, EIF2A, EIF3E, EIF3H, EIF3M, EIF4B, ENAH, ERLIN1, EVI2A, FAM199X, FANCL, FAR1, FERRY3, FLVCR1, FRRS1, FUBP1, GCFC2, GEMIN5, GFM1, GGACT, GLIPR1, GMNN, GNL3, GNPDA2, GPR63, GPR84, GPSM2, HNRNPA3, HNRNPC, HNRNPD, HNRNPU, HOOK1, HSP90B1, HSPA9, HSPD1, IARS1, IL38, IMMP1L, IPO5, IPO7, IQCB1, ITPRID2, KCNRG, KIF20B, KLB, KRR1, LDHA, LDHB, LNPK, LRPPRC, LRRC39, MANEA, MCM3, MED13L, MPHOSPH10, MRPL3, MYCBP2, NAA15, NAALAD2, NAP1L1, NCBP1, NDUFAF2, NDUFAF4, NKAPD1, NMD3, NOC3L, NOP2, NOP58, NPM1, NUDCD1, NUP37, NUP98, OLA1, OPA1, OXSR1, PABPC1, PAK1IP1, PDCD11, PDP1, PDZD8, PGAP1, PHF10, PHF14, PHF20L1, PHF3, PHIP, PMPCB, POLK, POLR1B, POLR2H, PPA1, PPAT, PPM1A, PPP2R2A, PPRC1, PRDX6, PRKD3, PRMT3, PRRC2C, PRSS12, PSIP1, PTBP2, PTEN, PUM2, PUM3, PURG, PUS3, RAB11FIP2, RAP1GDS1, RASA1, RBM26, RBM39, RDX, RHOBTB3, RIF1, RNF145, RPAP3, RPL14, RRP9, RSL24D1, RTN4, RTRAF, SAMD1, SCD, SCLY, SEMA3A, SERBP1, SET, SHPRH, SKA3, SKIC3, SLAMF6, SLC12A2, SLC19A1, SLC39A10, SLC4A7, SLF2, SMC3, SMC4, SMC6, SMCO3, SP3, SREK1, SRPK1, SRRM1, SRSF1, STEAP2, STX19, STYX, SUCO, SULT1C4, SYNCRIP, SYNGR3, TAL2, TAX1BP1, TBCA, TBK1, TCERG1, TCP1, THOC1, TMEM135, TMEM200A, TMEM33, TNPO1, TOPBP1, TRA2B, TSC22D2, TSR1, U2SURP, UBE2D3, UBR3, UCHL3, USP1, USP38, USP9X, UTP18, VAPA, VDAC2, VEZT, VWA8, WAC, WBP11, WDR36, WDR43, XPA, YBX1, YTHDC1, ZFC3H1, ZNF124, ZNF207, ZNF239, ZNF451, ZNF639, ZRANB2

Column: msb201274-s2.xls-Fig_S10_changed_genes_RNAPII-0_5_fold_cut-off_1
Caption: Supplementary Table 1FOXO3 induced transcriptional changes
Genes (175): ABCF3, ACTB, ACTG1, ADAT1, AHSA1, ALDOA, ANKRD13D, ASIP, BAG1, BAZ1A, BEST4, BRI3BP, BZW1, C1orf216, CALML6, CBX3, CCDC138, CCDC86, CCNB1IP1, CCNL2, CD2BP2, CDC37, CDC45, CDH24, CDK5R1, CDR2L, CLSPN, CNN3, CORO1A, CTRB1, CTSV, CYP1B1, DAPK3, DCTPP1, DDT, DECR2, DHX37, DIPK1B, DIPK2A, DLG1, DNAJA1, DNMT1, DOK3, EEF1B2, EEF1D, EEF1G, EFNA4, EIF4E, EPN1, ERH, EVI2A, EXO1, FAM111B, FAM131C, FSCN3, GEMIN5, GMNN, GRPEL1, GSTM3, HEATR3, HELLS, HILPDA, HMOX1, HNRNPD, HSPA8, HSPD1, HSPH1, IDH3A, IDI2, IPO5, IPO7, IRF8, ISG20L2, KAT2A, KCNJ9, KLHL18, KRABD2, LDHA, LNPK, LRPPRC, LY6G5C, MATR3, MCM10, MCM3, MCM4, MCMDC2, MICA, MLX, MPV17L2, MTA2, MYLIP, NAA15, NAALAD2, NANP, NAP1L1, NMD3, NOL6, NOP2, NOP56, NPM1, NUTM1, OAT, ORC1, PA2G4, PABPC1, PABPC4, PCDH12, PCLAF, PCNA, PHKG2, PIDD1, PIP5KL1, POLR3K, PPA1, PPM1G, PPP1R18, PRKDC, PRSS12, PSMB11, PSMG1, PTGDR2, PTGES3, PUS7, RAB3A, RANBP1, RBM4, RDH10, RIF1, RNF113B, RNF138, RPL14, RPL39, RPL5, RPLP2, RPS5, RPS7, SAFB2, SCLY, SERBP1, SFPQ, SIVA1, SLBP, SLC25A19, SLC25A3, SLC39A13, SMIM29, SNAPC5, SNRNP25, SNRPA1, SOD2, SPMIP10, SRPK1, STRIP2, SUGT1, SYNCRIP, SYNGR3, TCF19, TCP1, TFDP1, THBS1, THPO, TIAL1, TMEM200A, TNFRSF13C, TRAF7, TRIM28, TRNAU1AP, URB2, USP1, USP39, UTP4, VIPR1, WDR4, WRNIP1, YBX1

Column: msb201274-s2.xls-Fig_S10_changed_genes_RNAPII-Unnamed_17
Caption: Supplementary Table 1FOXO3 induced transcriptional changes
Genes (36): BZW1, CBX3, CCDC138, CCNB1IP1, DLG1, EVI2A, GEMIN5, GMNN, HNRNPD, HSPD1, IPO5, IPO7, LDHA, LNPK, LRPPRC, MCM3, NAA15, NAALAD2, NAP1L1, NMD3, NOP2, NPM1, PABPC1, PPA1, PRSS12, RIF1, RPL14, SCLY, SERBP1, SRPK1, SYNCRIP, SYNGR3, TCP1, TMEM200A, USP1, YBX1
